Paper: PMC4149353 (part 1 of 7)
Gene lists read by software from the paper's tables and supplementary files (Rummagene). Names were converted to human gene symbols, whatever the organism studied; row order is not kept.

Column: pone.0102909.s003.xlsx-Snigra_PD_UP-Unnamed_1
Caption: **Table S3**  Direct expression regulators for microarray data. (XLSX)  Click here for additional data file
Genes (98): ABL2 AHR AKT1 AMACR ATR BACH1 BARHL1 CCR2 CDK2 CHUK CTCF DHX29 EGR1 EIF2AK2 EP300 ETS2 FOXO3 GABARAP GABARAPL1 GATA1 GBP3 GRB2 GUCY1A1 HDAC1 HDAC2 HDAC3 HDAC5 HIF1A HOXD12 HP HSF1 HSF2 HSF4 HSPA4 HSPA8 IKBKB ILK INPPL1 IRF7 JUN MAP3K3 MMP2 MSH5 MTF1 MTMR11 MUSK MYC NCOR1 NCOR2 NFIA NFIB NFIC NFYB NR2C2 OLIG1 PAH PARP1 PAX5 PBK PDGFRB PIAS4 PLTP PPARA PPARG PPP2R2B PTK2 PTPN6 RIPK1 RIPK2 RIPK3 RRAS SAA1 SH3KBP1 SHBG SLC9A1 SMAD4 SOD1 SOX2 SOX4 SP1 SP3 STAT1 STAT3 STAT5A STK11 STK3 STK4 TCF21 TEC UBL5 UGT2B17 USF1 USF2 VDR WNT7A ZBTB16 ZBTB25 ZFAND6

Column: pone.0102909.s003.xlsx-Striatum_PD_DOWN-Unnamed_1
Caption: **Table S3**  Direct expression regulators for microarray data. (XLSX)  Click here for additional data file
Genes (12): CREB1 ITGB3 JUN MAG MMP9 NFIX PRRX2 SOX10 SP1 TCF3 VDR ZNF217

Column: pone.0102909.s003.xlsx-Striatum_NonPD_DOWN-Unnamed_1
Caption: **Table S3**  Direct expression regulators for microarray data. (XLSX)  Click here for additional data file
Genes (10): MAZ MC3R MC4R MC5R NANOG PAX6 RXRA SP1 VDR ZNF202

Column: pone.0102909.s003.xlsx-Cortex_PD_DOWN-Unnamed_1
Caption: **Table S3**  Direct expression regulators for microarray data. (XLSX)  Click here for additional data file
Genes (257): A2M ACE ADAM10 ADAM17 ADAM23 ADAM33 ADAM9 ADAMTS1 ADGRE2 AGRP AGTR1 AGTR2 AHR ANGEL2 APOM ARNT ARX ASAH1 BACH1 BACH2 BARX2 BATF BATF2 BATF3 CAMP CCL13 CCL2 CCL5 CD151 CD4 CD44 CD47 CD82 CD9 CDH5 CDX1 CHD8 CHI3L1 CHUK CITED2 CLN6 CNOT7 COL1A1 COL4A1 COL5A1 COMT CREB1 CREB3 CREB3L1 CRTC1 CSRNP1 CUX1 CXCR4 CYP19A1 DAD1 DAPK3 DDR1 DHRS9 E2F1 ECEL1 EGFR EGR1 EHF ENO3 EP300 EPAS1 EPHX2 ERG ESR2 ETS1 ETS2 ETV4 FGF2 FGF8 FHL2 FOXC2 FOXF2 FOXM1 FOXO1 FOXO3 FOXP2 FOXP3 GADD45GIP1 GATA1 GFI1 GPAT3 GRB2 GTF2I HDAC1 HDAC3 HDAC7 HGF HIF1A HLF HOXA2 HOXB8 HOXC11 HOXC6 HOXD11 HOXD13 HSD3B2 HSF1 HSF4 HSPA5 ICAM1 IFNG IKBKB IKBKG IL10 IL2 IL23A IL3 IL5 IL6 IRF1 ITGA2B ITGA4 ITGA5 ITGA8 ITGB1 ITGB3 ITGB4 ITGB5 ITGB6 ITGB7 JDP2 JUN KAT2B KDM3A KHSRP KLF4 KLF5 KLF6 LDLR MAFG MAP3K3 MBTPS1 MDM2 MED1 MFAP5 MICB MITF MLH1 MMP12 MMP13 MMP14 MMP17 MMP2 MMP9 MNT MRTFA MUC1 MYC MYOD1 MYOG MYOZ1 NCOR2 NFE2L1 NFE2L3 NFIA NFIB NFIC NFIL3 NFIX NFYA NFYB NFYC NHLH2 NKX2-1 NOTCH4 NR3C2 NR4A1 NTS OTUD1 PAX3 PAX5 PAX6 PBX1 PCSK4 PCSK7 PECAM1 PIP5K1A POMC PPARA PPARG PRKCA PRNP PTPRO RAMP3 RARA RARG RIPK3 RORA RPS6KA1 RPS6KA5 RUNX2 SELE SERPINB2 SERPINE1 SHBG SLC2A2 SLC8A1 SMAD1 SMAD2 SMAD3 SMAD4 SMARCA2 SMARCA4 SMARCB1 SNAI2 SOX10 SOX18 SOX2 SOX3 SOX9 SP1 SP3 SPDEF SPI1 SPIB SRF STAT1 STAT3 STAT5A STAT5B SUPT4H1 SUPT6H TBP TBX2 TBX3 TCF21 TCF3 TCL1A TEAD4 TFAP4 TFCP2 TFEB TGM2 TJP1 TM4SF5 TNF TREM1 TSPAN15 TWIST1 UFD1 USF1 USF2 VDR VGF VIP WT1 XBP1 YY1 ZEB1 ZNF148 ZNF217 ZSCAN20

Column: pone.0102909.s007.xlsx-Cortex_PD_DOWN-Unnamed_1
Caption: significant genes populating the key pathways can be found in Tables S5, S6 and **S7**  Topologically Significant Genes on Key Pathways. (XLSX)  Click here for additional data file
Genes (216): ACAN ACTB ACTG1 ACVR2B ADRA1A AR ARHGEF1 ARNT ATF2 ATF3 ATF4 BAD BMP2 BMP4 BMP7 BMPR1A BMPR1B C3 CAPN2 CASP3 CAV1 CD28 CD63 CD86 CDH3 CDK6 CDKN2A CEBPA CEBPB CEBPD CFL1 CFL2 CNTF COL1A1 COL2A1 COL3A1 CREB1 CRK CRKL CSF2 CSNK2A1 CTNNB1 CTSG CXCR4 CYCS E2F1 EDN1 EDNRA EGFR EGR1 ELANE ELK1 ELN ELOB ELOC EPAS1 EPOR ETS1 ETV2 FGFR2 FN1 FOS FOSB FOSL1 FOSL2 FOXC2 FOXO3 FURIN FZD3 FZD4 FZD6 FZD7 GAPDH GATA2 GNA11 GNA12 GNA13 GNAI1 GNAI2 GNAI3 GNAO1 GNAQ GNAS GNAZ GNB1 GNG2 GRB2 GSK3A H3-3A H3-3B H3-4 HES5 HGF HHEX HIF1A HLA-DRA HNF1A HNF1B HNF4A HSF1 IL13 IL13RA2 IRAK1 IRF1 IRF8 ITGA4 ITGA5 ITGAV ITGB1 ITGB3 ITGB4 JUN JUNB JUND KAT2A KCNMA1 KPNB1 LEF1 LMNB1 MAD1L1 MAD2L1 MAFG MAP3K3 MAPK1 MAPK10 MAPK13 MAPK3 MAPK8 MAPK9 MAPT MECOM MED15 MIF MMP1 MMP10 MMP13 MMP14 MMP2 MMP3 MMP7 MMP8 MMP9 MPL MRTFA MRTFB MYC MYH2 NCOR2 NDC80 NFATC1 NFATC2 NFE2L2 NFKB1 NFKB2 NFYA NFYB NKX2-1 NKX2-5 NOS3 NOTCH2 NR3C1 OLIG2 ONECUT1 OSM PAX3 PLG POU2F1 PPARA PPARG PPP3CA PPP3CB PPP3CC PRKCA PRKCE PTCH1 RARA RBPJ REL RELA RPS6KA1 RUNX2 RXRA S1PR3 SMAD3 SMAD4 SMAD5 SNAP23 SORT1 SOX10 SOX17 SOX9 SP1 SPHK1 SPI1 SREBF1 SREBF2 SRF STAT1 STAT3 STAT5A STAT5B STAT6 TBP TBX5 TCF7L1 TCF7L2 TIMP2 TLE1 TLN1 TP53 TP63 TWIST1 WASL XBP1 ZEB1 ZEB2

Column: pone.0102909.s007.xlsx-Cortex_PD_UP-Unnamed_1
Caption: significant genes populating the key pathways can be found in Tables S5, S6 and **S7**  Topologically Significant Genes on Key Pathways. (XLSX)  Click here for additional data file
Genes (201): ABL1 ACTN2 ADRB2 AKAP13 AKT1 AKT2 AKT3 APAF1 ARAF ARHGAP26 ARHGEF25 ARHGEF7 BCR BMPR2 BRAF BTC BTRC CACNA1B CACNA1C CACNA1D CALM1 CALM2 CALM3 CAMK2A CAMK2B CAMKK1 CASP3 CBL CCND3 CCR5 CDC42 CDH2 CDK5 CDK5R1 COL4A2 CREB1 CSF1R CTF1 CTNNB1 CYCS DAB1 DIAPH1 DLG2 DLG4 DNM1 DOCK1 DOK1 DRD2 DVL1 EGFR EPHA4 EPHA7 EPHB3 EPHB6 FABP4 FBXW11 FGFR2 FOS FYN GATA2 GNA11 GNA13 GNAI1 GNAS GRB2 GRIA1 GRIA2 GRIN1 GRIN2A GRIN2B GRIN2D GRK2 GRM1 HAND1 HAND2 HDAC1 HDAC9 HES1 HIF1A HSPD1 IBSP ID1 ID3 IFNG IKBKB IL6 IL6R IL6ST ITGA6 ITGAV ITGB1 ITGB3 JAK1 JAK2 JUN KCNIP3 KCNMA1 KDR KLK3 LAT LIMK1 MAP2 MAP2K3 MAP2K6 MAP3K1 MAP3K10 MAP3K11 MAPK1 MAPK3 MARCKS MEF2A MEF2C MEF2D MEP1B MET MMP1 MYCN NANOG NCAM1 NCK2 NCOR1 NEUROD1 NFKB1 NFKBIA NGFR NHERF1 NOS1 NRP1 NTRK1 OPRM1 OSM PARD6A PCLO PFN1 PFN2 PIK3R1 PLAT POU5F1 PPP2CA PPP2CB PPP2R2C PPP2R5C PPP3CA PPP3CB PPP3CC PRKACA PRKACB PRKACG PRKCA PRKCD PRKCG PRKCZ PSEN1 PTK2 PZP RELA REST RGS11 RGS7 RHOA RIMS2 RNF111 RPS6KA1 RPS6KA2 RPS6KA3 SDC4 SERPINE2 SHANK1 SMAD1 SMAD2 SMAD7 SMARCA4 SNAI2 SNAP25 SOX15 SOX17 SOX3 SP1 SP3 SRC STAT3 STAT5A STAT5B STX1A SYK TCF7L2 TEK TGFB1I1 TNNI3 TRAF6 TRPC5 TRPC6 TYK2 UBB VLDLR VTN WAS WASL XIAP YWHAB ZIC2

Column: pone.0102909.s007.xlsx-Striatum_PD_DOWN-Unnamed_1
Caption: significant genes populating the key pathways can be found in Tables S5, S6 and **S7**  Topologically Significant Genes on Key Pathways. (XLSX)  Click here for additional data file
Genes (55): ATF2 CD81 CD9 CREB1 CTTN DCC EDN1 ESR1 FGB FGFR3 FN1 FOSB FOXF1 GH1 GLI1 GNA11 GNAI1 GNAI2 GNAI3 GNAO1 GNAQ GNAZ HEY1 ITGA11 ITGAV ITGB1 ITGB3 ITGB4 ITGB5 JUN JUNB LINGO1 MAG MAP2 MMP13 MMP2 MMP7 MMP9 MRTFA MYLK NFE2 NKX2-5 OLIG2 OMG PAK1 PIK3CA PLG PTPN1 SEMA5A SNAI1 SP1 SRC SRF TFAP2A TSC2

Column: pone.0102909.s007.xlsx-Striatum_PD_UP-Unnamed_1
Caption: significant genes populating the key pathways can be found in Tables S5, S6 and **S7**  Topologically Significant Genes on Key Pathways. (XLSX)  Click here for additional data file
Genes (229): ADRB1 AGER AKT1 AKT2 AKT3 AP2M1 APAF1 AR ARAF ARF6 ARRB2 BAD BCL11B BCL3 BMPR1B BRAF CACNA1A CACNA1C CALM1 CALM2 CALM3 CAMK2A CAMK2B CAMK2D CAMK2G CASP1 CAV1 CAV3 CCND1 CDK5 CDK5R1 CHEK2 CLTA CLTB CREB1 CSNK1E CTBP1 CTBP2 CTSD DAXX DLG4 DNAJB1 DRD2 DUSP1 EGFR EPHA4 EPHA8 ESR1 FABP4 FGF2 FGFR3 FKBP1A FOSL2 FOXG1 FYN GABRA1 GABRB2 GFAP GNAI1 GNAI2 GNAI3 GNAO1 GNAZ GRIA1 GRIA2 GRIN1 GRIN2A GRIN2B GRM1 GSK3A GSK3B GUCY1A2 H3-3A H3-3B H3-4 HDAC1 HDAC3 HDAC5 HES1 HIF1A HSP90AA1 HSP90AB1 HSP90B1 HSPA8 HSPB1 HTT IGF1R IGF2 IL13 IL4R IL6R IL6ST INS INSR IRS1 ITGA1 ITGA5 ITGAL ITGAV ITGB2 JAK2 JUN KCNMA1 KIFAP3 KSR1 LAT LIMK1 LOX MAPK1 MAPK10 MAPK11 MAPK12 MAPK13 MAPK14 MAPK3 MAPK8 MAPK9 MAPT MARCKS MDM2 MEP1B MYC MYO5A MYOD1 NANOG NCOR1 NEFH NEFL NEFM NF1 NFKB2 NGEF NOS3 NR3C1 NR3C2 NSF NSMAF NTRK1 OPRK1 OPRM1 PARP1 PAX5 PDPK1 PDYN PENK PIK3CA PIK3CG PIK3R1 PKN1 PLCE1 PLCL1 PLD2 POU5F1 PPP1CA PPP1CB PPP1CC PPP1R1A PPP3CA PPP3CB PPP3CC PPP3R1 PRKAA1 PRKACA PRKACB PRKACG PRKAR2A PRKCA PRKCD PRKCE PRKCG PRKCQ PRKCZ PTPN1 PTPN11 RAC1 RAG2 RALBP1 RAP1GAP RAP1GDS1 RAPGEF1 RAPGEF2 RAPGEF4 RASGRF1 RASGRP1 RASGRP2 RASGRP3 RCAN1 RCOR1 RELB REST RGS11 RGS4 RHEB RHOA RPS6KA3 SGK1 SHC1 SIRT1 SNAP25 SOD1 SOS1 SOS2 SP1 SQSTM1 SRC SREBF1 SSTR2 STK11 STUB1 STX1A STXBP1 SUV39H1 TAB1 TCF3 TFCP2L1 TNF TRAF6 TRAP1 TRPC5 TSC2 TUBB UBB VIM WASF1 YWHAB YWHAE YWHAG YWHAH YWHAZ

Column: pone.0102909.s007.xlsx-S_Nigra_PD_DOWN-Unnamed_1
Caption: significant genes populating the key pathways can be found in Tables S5, S6 and **S7**  Topologically Significant Genes on Key Pathways. (XLSX)  Click here for additional data file
Genes (144): ADRA2A AP2A2 APAF1 ARHGAP26 ATF3 BRCA1 CACNA1B CALM1 CALM2 CALM3 CAMK2A CAMK2B CAMK2D CAMK2G CCR3 CDC27 CDK16 CDK5 CDKN1B CHGA CLTA CLTB CREB1 CXCR3 CYCS DCTN2 DES DLG4 EGR1 ESR1 F2 FKBP1A FOSB FPR1 FZD3 FZD6 GNA12 GNA13 GNAI1 GNAI2 GNAI3 GNAO1 GNAQ GNAS GNAZ GNB1 GNG2 GNGT1 GRIN2B GRK2 GRK3 H3-3A H3-3B H3-4 HES1 HRAS HTT IGF1R IKBKB IL13 IL13RA1 IL1R1 INSR IRS1 ITGAL ITGAV ITGB2 JUN KCNJ9 LAMC1 LCK MAD2L1 MAFG MAP2K6 MAP3K10 MAPK10 MARCKS MEP1B NCF4 NCOR1 NDC80 NEUROD1 NFATC1 NFE2 NR3C1 NTS PER2 PFN1 PIK3CA PKIA PKIB PKIG PLCB3 PLCG1 PLG PPP3CA PRKACA PRKACB PRKACG PRKCB PRKCG PRKCI PSMC6 PSMD4 RAB3A RAB3B RAB3C RAB3D RAB3GAP1 RAC2 RAP1B RAP1GDS1 RCAN1 RCOR1 REST RGS14 RIMS1 RIMS2 RPH3AL RPS6KA1 SCAP SERPING1 SHANK3 SMARCA4 SNAP25 SP1 SP3 SRC SRGAP1 STAT5A STAT5B STX1A STXBP1 SYN1 TBP TCERG1 TCF7L2 TFAP2A TNFRSF1A TRPC3 TSC2 TUBA4A YWHAB ZW10

Column: pone.0102909.s007.xlsx-S_Nigra_PD_UP-Unnamed_1
Caption: significant genes populating the key pathways can be found in Tables S5, S6 and **S7**  Topologically Significant Genes on Key Pathways. (XLSX)  Click here for additional data file
Genes (161): ABL1 AKT1 ALPL APOD ARRB1 ATF3 BCL3 CCND1 CCND2 CCND3 CD14 CD80 CDC42 CDH1 CDK2 CEBPA CEBPB CHEK1 CHUK CRKL CSNK1A1 CSNK1D CSNK1E CTBP1 CTNNB1 CXCR4 DAXX DNAJB1 DNAJB6 EFNB2 EGR2 EP300 EPHA7 FES FRAT1 GATA2 GJB1 GRB10 GRB2 GSK3B HDAC1 HDAC2 HDAC3 HIF1A HNF4A HRAS HSF1 HSP90AA1 HSP90AB1 HSP90B1 HSPA4 HSPA8 IFNGR1 IFNGR2 IGF1R IKBKB IL17RA IL2RG IL6R IL6ST ILK INS IRAK1 IRAK2 IRF7 ITGA2 ITGA5 ITGA6 ITGA8 ITGAV ITGB1 ITGB3 JAK1 JUN KRAS L1CAM LAMP2 LIFR LRP5 MAFK MAP3K1 MAP3K3 MAPK1 MAPK3 MBP MMP2 MRAS MYC NF1 NFKBIA NFKBIB NFKBIE NR1H3 NR3C1 NR3C2 NRAS PARP1 PIK3R1 PLCB2 PLCE1 PLCG2 PPARA PPARD PPARG PPP3CA PPP3CB PPP3CC PPP3R1 PPP3R2 PRKCA PRKCE PRKD1 PTK2 PTPN1 PTX3 QKI RAC1 RALA RALBP1 RASA2 RASGRF1 RASGRP1 RASGRP3 RELA RGL1 RGL2 RIPK3 RRAS RXRA SIRT2 SMAD4 SOCS3 SOS1 SOS2 SOX2 SP1 SPP1 SRC SRGAP3 STAT3 STAT5A STUB1 SUMO1 TGFBR2 TIRAP TLN1 TNFRSF11A TNFRSF13B TNFRSF17 TNFRSF4 TNFSF11 TP53 TRAP1 TSC22D3 TYK2 UBE2V1 VTN WNT7A YWHAE YWHAZ ZAP70

Column: pone.0102909.s007.xlsx-Cortex_DLB_DOWN-Unnamed_1
Caption: significant genes populating the key pathways can be found in Tables S5, S6 and **S7**  Topologically Significant Genes on Key Pathways. (XLSX)  Click here for additional data file
Genes (662): A2M ABL1 ACAN ACTA1 ACTB ACTG1 ACTG2 ACTN1 ACTN2 ACTN3 ACTN4 ACTR2 ACTR3 ADAM17 ADD1 ADD2 ADRA1A ADRA2A ADRB2 ADRB3 AFDN AGER AGTR1 AKAP12 AKAP13 AKAP7 AKT1 ALB ANP32A ANXA1 APC APEX1 AR ARHGAP32 ARHGEF1 ARHGEF11 ARHGEF12 ARHGEF2 ARHGEF25 ARHGEF3 ARHGEF7 ARNT ARPC1B ARPC2 ARPC4 ARRB1 ASAH1 ATF2 ATF3 ATM ATP1A1 AXIN1 AXIN2 B2M BAD BAIAP2 BCAR1 BHLHE40 BMI1 BMPR1A CACNA1A CACNA1B CACNA1C CALD1 CALM1 CALM2 CALM3 CAMK2A CAMK2B CAMK2D CAMK2G CAMK4 CAMKK1 CAPZA2 CAPZB CASK CASP1 CASP3 CASP8 CAV1 CCL11 CCN2 CCNA1 CCNA2 CCNE1 CCR3 CCR5 CD4 CD44 CD47 CD63 CD74 CD81 CD82 CD9 CDC42 CDH1 CDH2 CDH5 CDK16 CDK5 CDK5R1 CDKN1B CDKN2A CDX1 CEBPA CEBPB CFL1 CFL2 CHRM1 CHRM2 CHRNA7 CHRNB2 CLDN1 CNP CNTFR CNTN1 COL1A1 COL1A2 COL2A1 COL4A2 COL4A4 COL5A1 COPS5 CPB2 CREB1 CREBBP CREM CRIPTO CRK CRTC2 CSF1R CSF2 CSF2RA CSF2RB CSNK2A1 CSNK2A2 CSPG4 CTBP1 CTBP2 CTNNB1 CTSG CTTN CXCR4 CYCS DAB2 DCTN1 DIAPH1 DLX5 DMPK DNM1 DNMT1 DPYSL2 DRD2 DSP DSTN DVL2 DYNLRB1 ECM1 EDN1 EDNRA EFNA1 EFNA2 EFNA3 EFNA4 EFNA5 EFNB2 EGFR EGR1 EGR2 ELANE ELK1 ELN EP300 EPAS1 EPHA4 EPO ERBB2 ESR1 ETS1 ETV2 ETV5 EZH2 EZR F10 F2 F2R F5 F7 FBLN1 FBLN2 FBXW11 FGA FGB FGF2 FGFR1 FGFR2 FGG FGR FHL2 FKBP1A FLNA FLT1 FLT4 FN1 FOS FOSB FOSL1 FOSL2 FOXA1 FOXA2 FOXC2 FOXO1 FSHR FST FSTL3 FYN FZD4 FZD8 GABBR1 GABBR2 GABRA1 GABRB1 GABRB2 GABRB3 GABRD GABRG2 GATA1 GATA2 GATA3 GATA4 GATA6 GJA1 GJB1 GLI1 GLI2 GNA11 GNA12 GNA13 GNAI1 GNAI2 GNAI3 GNAO1 GNAQ GNAS GNAZ GNB1 GNB5 GNG2 GNGT1 GNRHR GRB2 GRB7 GRIA1 GRIA2 GRIA3 GRIA4 GRIN1 GRIN2A GRIN2B GRIN2D GRM5 GSK3A GSK3B GZMB HBEGF HCK HDAC1 HDAC2 HDAC4 HDAC5 HES1 HGF HHEX HIF1A HLA-DPA1 HLA-DPB1 HLA-DRB1 HLA-DRB3 HLA-DRB5 HNF1A HNF1B HRAS HRH1 HSPA5 HSPA8 HSPB1 IBSP ICAM1 IFNG IFNGR1 IFNGR2 IL12RB1 IL1R1 IL4 IL6R IL6ST IRAK1 IRAK2 IRF1 IRF4 IRF8 IRS1 ITGA1 ITGA2 ITGA2B ITGA3 ITGA4 ITGA5 ITGA6 ITGAV ITGB1 ITGB2 ITGB3 ITGB4 ITPR1 ITPR3 JAK1 JAK2 JAM3 JUN JUNB JUND JUP KAT2B KCNJ9 KCNMA1 KDR KIR2DL1 KLF4 L1CAM LAMA1 LAMA3 LAMB1 LAMB3 LAMC1 LAMC2 LCK LEF1 LGALS3 LIFR LIMK1 LINGO1 LMNA LMNB1 LTF MAG MAGI1 MAP2 MAP2K1 MAP3K1 MAP3K14 MAP3K4 MAP3K5 MAPK1 MAPK11 MAPK13 MAPK14 MAPK3 MAPK8 MAPK9 MAPT MARCKS MBP MDM2 MECOM MED15 MEF2A MEF2B MEF2C MEF2D MEP1B MITF MMP1 MMP13 MMP2 MMP26 MMP3 MMP7 MMP9 MPDZ MRTFA MSX1 MUC1 MYC MYH10 MYH9 MYOD1 NANOG NCAM1 NCAN NCF1 NCF2 NCK1 NCKAP1 NCOA1 NCOA3 NCOR1 NEFL NEFM NET1 NEUROD1 NFASC NFATC1 NFATC2 NFE2L1 NFKB1 NGEF NGFR NKX2-1 NKX2-2 NKX2-5 NOS3 NPY NR3C1 NRP1 NTRK2 NUCLEOLIN OLIG2 OPRD1 OPRM1 OTX2 OXTR PAK1 PAK2 PARD6A PARD6B PARD6G PAX3 PAX6 PBX1 PCBP1 PDGFA PDGFB PDGFC PDGFRB PDLIM2 PDPK1 PEA15 PECAM1 PENK PER1 PFN1 PFN2 PGR PIK3CG PIK3R1 PIK3R2 PKIA PKIB PKIG PKM PKN1 PLA2G4A PLAT PLAU PLAUR PLCD1 PLCG1 PLD1 PLG PLXNA1 POU5F1 PPARA PPARD PPARG PPP1CA PPP1CB PPP1CC PPP1R1A PPP1R1B PPP2CA PPP2CB PPP2R5C PPP3CA PPP3CB PPP3CC PPP3R1 PPP3R2 PRKAA1 PRKACA PRKACB PRKACG PRKAG2 PRKAR2B PRKCA PRKCB PRKCD PRKCE PRKCG PRKCI PRKCQ PRKCZ PRKD1 PRKG1 PRKG2 PROC PSEN1 PSMB1 PSMB10 PSMB8 PSMC1 PSMD2 PTCH1 PTK2 PTK2B PTN PTPN1 PTPN11 PTPN6 PTPN7 PTPRE PTPRF PTPRJ PXN RAC1 RACK1 RAF1 RAP1B RAP2B RAPGEF4 RASGRF1 RB1 RBL1 RBPJ RCAN1 RCOR1 REL RELA REM2 REST RGS2 RHOA ROCK1 ROCK2 ROR2 RORA RPS6KA1 RPS6KA2 RPS6KA5 RPS6KB1 RTN4 RUNX2 SCN2A SDC3 SELL SERPINA1 SERPINA5 SERPINB2 SERPINC1 SERPINE1 SHC1 SKI SLC1A2 SLC2A4 SLC8A1 SMAD1 SMAD2 SMAD3 SMAD4 SMAD5 SMAD7 SMARCA4 SNAI1 SNAI2 SNAP23 SNAP25 SNCA SOCS3 SOX17 SOX18 SP1 SPHK1 SPI1 SPP1 SPTAN1 SPTBN1 SRC SRF SRGAP1 STAT1 STAT3 STAT4 STAT5A STAT5B STK11 STMN1 STX1A STX4 SUZ12 SYK SYNGAP1 SYT7 TAGLN TBXA2R TCF3 TCF4 TCF7L1 TCF7L2 TFAP2A TGFB1 TGFB3 TGFBR1 TGFBR2 TGFBR3 THRA TIAM1 TIMP1 TIMP2 TJP1 TLN1 TLN2 TLR2 TNC TNF TNNT2 TP53 TP73 TPM1 TRAF6 TRIO TRPC3 TRPC5 TRPC6 TUBA1A TUBA1C TUBA4A TUBB TXN UBB UCHL1 VAMP2 VASP VAV1 VAV2 VAV3 VCAM1 VCAN VCL VDR VEGFA VIM VLDLR VTN VWF WAS WASF1 WASL WNT3A WWTR1 XIAP XRCC4 XRCC6 YWHAB YWHAE YWHAG YWHAH YWHAQ YWHAZ ZEB1 ZFYVE9 ZIC2

Column: pone.0102909.s007.xlsx-Cortex_DLB_UP-Unnamed_1
Caption: significant genes populating the key pathways can be found in Tables S5, S6 and **S7**  Topologically Significant Genes on Key Pathways. (XLSX)  Click here for additional data file
Genes (65): APOC2 ARNT BCL2 BDNF BIN1 CDKN1A CDKN2A CDKN2B CRK CSF2 E2F4 ELK4 FOXO1 GDI1 GDI2 GRIN1 GSK3A GSK3B HMGB1 HNF4A HSP90AB1 ICOS ID2 IRS1 ITGA5 ITK KNG1 KPNA2 KPNA4 MAPK10 MAX MET MYC NFKB2 NR1H3 OMG PAK2 PIK3CB PIK3R1 PIK3R2 PIK3R3 PIKFYVE PLK1 PPARGC1A PPP2CA PPP2CB PRL RABEPK RAC1 RASGRF2 RBL1 RORC RTN4R RXRA SKP2 SLC2A4 SMAD4 SORT1 SRC SUMO2 TFDP1 TGFA TIAM1 TRAT1 TSC1

Column: pone.0102909.s002.xlsx-Cortex_PD_UP-Symbol
Caption: **Table S2**  DEG lists for microarray. (XLSX)  Click here for additional data file
Genes (1239): ABCA7 ABCC10 ABCG4 ABHD14A ABLIM2 ABTB3 ACKR1 ACTG2 ACTL10 ACTN1 ACTR6 ACTRT1 ADAM19 ADAM28 ADAMTS19 ADCY2 ADCY9 ADCYAP1 ADD2 ADGRA2 ADGRL1 ADGRL2 ADH1A ADORA2A ADRA2C AFF2 AFF3 AGFG1 AGMAT AHDC1 AIRIM AJAP1 AK4 AKR1C1 AKR1C2 AKTIP ALKAL2 ALX1 AMIGO2 ANGPT2 ANKRD11 ANKRD22 ANKRD30BL ANKRD34C ANKS3 ANO3 ANXA11 ANXA3 AOAH AP3B2 APC APLN AQP1 ARG2 ARHGAP26 ARHGAP32 ARHGAP36 ARHGDIG ARHGEF3 ARK2C ARL11 ARL17A ARL4A ARPP21 ASAP1 ASB3 ASB6 ASPHD2 ATG12 ATG13 ATL1 ATOH1 ATP1A3 ATP2B1 ATP2B4 ATP6V1C1 ATP6V1C2 ATP8A2 ATXN3 AWAT1 B3GALT6 BAG4 BAIAP2 BAIAP3 BASP1 BCHE BCL11B BCL2A1 BCO1 BDP1 BEGAIN BEND4 BHMT BLCAP BMERB1 BMP4 BRD4 BRMS1L BSN BST2 BTN3A3 C11orf87 C14orf119 C14orf132 C16orf86 C17orf58 C17orf75 C19orf12 C1QA C1QB C1QC C1QL4 C1orf115 C1orf21 C22orf23 C2CD2L C3orf22 C4B C4BPB CA11 CA7 CABYR CACNA1C CACNA1E CACNA1F CACNA1H CACNA2D3 CACNB4 CACNG2 CACNG3 CADM1 CADM3 CADPS CADPS2 CALB1 CALB2 CALN1 CAMK1 CAMK1D CAMK1G CAMK2A CAMK2B CAMK2D CAMK2N1 CAMK2N2 CAMKK2 CAMKV CAMSAP2 CAMTA2 CAP2 CARD18 CARMIL2 CARTPT CASKIN1 CASP8AP2 CBFA2T3 CBLN1 CCDC116 CCDC146 CCDC149 CCDC185 CCDC198 CCDC28A CCDC3 CCDC34 CCDC6 CCDC91 CCK CCL2 CCL4 CCNF CCNT1 CCNY CD14 CD163 CD226 CD27 CD59 CD93 CDC42EP3 CDH12 CDH18 CDH8 CDHR1 CDK14 CDK5R1 CDK5R2 CDON CDS1 CEBPE CELF2 CELF3 CELF5 CELSR3 CEMIP2 CENPF CEP112 CEP152 CEP19 CEP97 CERS1 CERT1 CGNL1 CHAC1 CHD9 CHGA CHI3L1 CHMP7 CHORDC1 CHPF2 CHRM1 CHRM3 CHRM5 CHST1 CHSY3 CIC CISH CIT CKM CLDN12 CLDN20 CLEC3B CLGN CLIC5 CLIP1 CLMP CLSTN2 CLTB CMIP CMTM8 CNIH2 CNIH3 CNNM1 CNOT4 CNR1 CNST CNTNAP5 COL11A1 COL19A1 COL22A1 COL5A3 COL8A2 COLEC12 CORO2B CORO6 COX7B CPEB3 CPEB4 CPLX2 CPLX4 CPNE4 CPNE5 CPNE9 CPO CRACDL CREG2 CRHBP CRTC1 CRYBB3 CRYZ CSRNP3 CST11 CTSA CTXN1 CUX2 CX3CR1 CXCL6 CYB561D1 CYFIP2 CYGB CYP21A2 CYP7B1 DAAM1 DACH2 DAPL1 DAZL DBH DBNDD1 DCBLD1 DDIT4L DDN DDR2 DDX3Y DDX54 DEAF1 DEFB125 DENND1B DENND1C DENND5B DEPP1 DGKG DIAPH1 DISP2 DLG2 DLG4 DLGAP2 DLGAP4 DLK1 DLX1 DMTN DNA2 DNM1 DOC2A DOK6 DPF1 DPP6 DPP9 DRC4 DRD5 DTX3 DUS1L DUSP19 DUSP26 DUSP8 DYRK1B DZIP1 EBF3 ECT2 EDC3 EFNB3 EID2 EIF1AY EIF2AK2 ELAPOR1 ELAVL1 ELAVL4 ELFN2 ELK1 ELOVL4 ELP1 EMX1 EMX2 EN1 ENC1 ENTPD4 EPB41L1 EPB41L4A EPB41L4B EPHA5 EPHB6 EPM2AIP1 ERC2 ERICH3 ESYT3 ETNK2 ETV1 EXTL3 F12 F13A1 FAM117B FAM133A FAM13A FAM149A FAM151A FAM163A FAM167B FAM180A FAM3D FAM43B FAM47C FAM81A FAM90A1 FAP FBXL16 FBXL2 FBXL4 FBXO2 FBXO31 FBXW7 FCER1G FCN3 FGF13 FGF17 FGF2 FGFBP2 FGR FHDC1 FILIP1L FKBP1A FLRT3 FLT3 FMO3 FOSL1 FOXD4L1 FOXQ1 FPR1 FRA10AC1 FRAS1 FRMD3 FRMPD4 FRRS1L FSTL5 FURIN FXYD3 FXYD6 GABBR2 GABRA3 GABRA5 GABRA6 GABRB1 GABRB3 GABRE GABRQ GADD45A GALNT17 GALR1 GAP43 GAREM2 GBGT1 GCHFR GDA GDAP1L1 GDF3 GDPD5 GFOD1 GIT1 GJD2 GK5 GLI2 GLP2R GLRA2 GLRX GLRX3 GLS GMEB1 GMIP GNAO1 GNG4 GNL3L GON7 GPER1 GPNMB GPR142 GPR180 GPR6 GPR83 GPR84 GPR85 GPR88 GPRIN1 GPRIN3 GRHL1 GRIK5 GRIN2B GRIN3A GRK3 GRM1 GRM2 GRM4 GSK3B GSTT1 GTF3C1 GUCA1A GUCY1B1 H1-7 H2BC1 H2BW1 H4C2 H4C8 HAMP HAPLN4 HCFC1R1 HCK HDIP1 HELZ HGF HGFAC HLA-DQB1 HLF HMGCR HOMER2 HOOK1 HOXA2 HOXB9 HOXC12 HPCA HPCAL1 HPCAL4 HRH2 HRH3 HRK HS3ST2 HS3ST3A1 HS6ST1 HSD11B1L HSD11B2 HSPB2 HTR2A HTR2C HTR4 HTT HYAL2 HYAL3 ICAM5 IFFO2 IFI30 IFIT1 IGLON5 IKZF4 IL12RB2 IL13 IL17RB IL18R1 IL27RA IL32 IL34 IL6 IL6ST ILDR2 ILRUN IMPDH1 INPP4A INPP5E INS IPO8 IQSEC2 IQUB IRAG2 IRAK1BP1 IRF2 ISG15 ISLR ISLR2 ITGA8 ITIH4 ITPKA ITPKB ITPRID1 JADE2 JAKMIP2 JAKMIP3 JAML JMY JPH1 JPH3 JPH4 KALRN KCNA4 KCNA5 KCNB1 KCNB2 KCNE4 KCNG1 KCNJ6 KCNK12 KCNK18 KCNMA1 KCNN1 KCNV1 KCTD12 KCTD16 KCTD2 KCTD4 KDM5A KDM5D KHDRBS2 KIAA0513 KIAA1549L KIF17 KIF21B KIF3C KIF5A KIF5B KIR2DL5A KIR2DS3 KISS1R KLF2 KLHL1 KLK7 KLRG1 KNOP1 KPNA6 KRABD2 KRT17 KRT222 KRT38 KRTAP12-1 L1CAM LAIR2 LARGE1 LCN15 LCN2 LDAF1 LELP1 LGALS9 LHFPL5 LHX8 LIM2 LIN28B LINGO1 LINGO2 LMO3 LMO4 LMO7 LNX1 LONRF2 LPL LRATD1 LRFN2 LRG1 LRIF1 LRP8 LRRC3B LRRC4C LRRC7 LRRFIP1 LRRN2 LRRN3 LRRTM4 LSAMP LSM11 LYSMD2 LYVE1 LYZL6 LZTS1 MAGEL2 MAP1A MAP1B MAP1S MAP2 MAP2K1 MAP3K9 MAP4 MAPK13 MAPK7 MAPKBP1 MAPRE3 MARK1 MARK2 MAST1 MBD3 MBOAT7 MC4R MCEMP1 MCF2L2 MCRIP2 MCTP1 MCUR1 MEF2C MEIS3 METTL5 MFHAS1 MGAT5B MIA2 MKI67 MLIP MLXIPL MMAB MNDA MPP4 MPP7 MPZ MPZL3 MRAS MRGPRF MRGPRX1 MRPL35 MS4A10 MS4A5 MSL3 MT1A MT1F MT1G MT1M MT1X MT2A MTCL1 MTCL3 MTHFD2 MTHFR MTMR12 MTSS2 MVB12A MYBPH MYH11 MYH6 MYH7 MYO15A MYO5B MYO9A MYRIP MZT2B N4BP2 NAGPA NANOS1 NAP1L2 NAPB NAPG NAPRT NAPSA NCDN NCKAP1 NCOA5 NCR3LG1 NDST3 NDUFS1 NECAB2 NEDD4L NEFL NELL2 NEUROD1 NEUROD2 NFAT5 NFU1 NGB NHLH1 NHSL3 NIBAN1 NISCH NKD2 NKIRAS1 NLGN4Y NLRP8 NOC2L NOG NOL4 NOL9 NOS1AP NOVA2 NPAS2 NPBWR2 NPFFR1 NPPA NPTX1 NPTXR NPY1R NR0B2 NR1D2 NR2F2 NR4A2 NR6A1 NRG3 NRGN NRIP2 NRIP3 NSL1 NT5DC3 NTAN1 NTF3 NTNG2 NTSR1 NUDT11 NUFIP2 NUPR1 NWD2 NXPH1 NXPH2 OBP2B OCRL OMP OPRK1 OR10A3 OR10C1 OR14I1 OR2B11 OR2M2 OR2T4 OR51L1 OR52N2 OR5AN1 OR5AP2 OR5AR1 OR6Y1 OR7A5 OR8G1 OR8K5 OR9Q2 ORAI2 ORM2 OTUB2 OTUD4 OTUD7A OVCH1 OVCH2 OXT OXTR P2RY13 PA2G4 PAFAH1B3 PAK1 PAK3 PAK6 PARD6B PARVG PASK PBX1 PBX4 PCDH11Y PCDH19 PCDHAC1 PCSK1 PDE1B PDE2A PDE8B PDGFB PDGFRA PDIA3 PDPN PDYN PDZD4 PDZRN4 PEG3 PFKP PGBD5 PGM2L1 PHACTR1 PIANP PID1 PIK3R2 PIP5K1C PIRT PITPNM1 PITX2 PKD1 PKD2L1 PKD2L2 PKIB PLA1A PLA2G2E PLA2G5 PLAC8 PLEKHA5 PLEKHG2 PLEKHS1 PLPP7 PLPPR2 PLPPR5 PLS1 PLXNA1 PLXNA2 PMAIP1 PMCH PNMA6A PNMA8A POLN PPARGC1B PPFIA2 PPFIA3 PPFIA4 PPFIBP1 PPIL6 PPL PPM1E PPP1R14C PPP1R9B PPP2R5E PPP3CB PPP3R1 PPP6R1 PPTC7 PRB1 PRB2 PRDM14 PRDM8 PRG2 PRICKLE1 PRICKLE2 PRKCB PRKCE PRKCG PRKG2 PROM1 PROSER3 PRRG3 PRSS3 PSD3 PSG5 PSG8 PSMG1 PTCHD1 PTGDR2 PTGES PTH2R PTK2B PTMS PTPN4 PTPRN PTPRO PTPRR PTPRT PTPRU PUS7L PWWP3B PYGM QPCT RAB26 RAB3B RAB3GAP1 RAB6B RAB9B RAD21 RALGPS2 RALYL RANBP3L RAPGEF4 RAPGEF6 RARB RASA2 RASA4 RASAL2 RASD1 RASD2 RASEF RASL10B RASL11B RBFOX1 RBFOX2 RBM48 RBMXL3 RDH12 REP15 RERE RFPL2 RFPL3 RGS14 RGS17 RGS18 RGS7BP RHBDL1 RIMBP2 RIMS2 RIMS3 RIN1 RIT2 RNASE2 RNF115 RNF133 RNF150 RNF207 RNF24 RORB RP1L1 RPAP1 RPRD2 RPRM RPS23 RPS4Y1 RPS6KL1 RSPO3 RTF1 RTL10 RTN2 RTP5 RUNDC3A RUNDC3B RUNX1T1 RUSC1 RXFP1 RXFP4 RYBP RYR2 S100A3 S100A4 S100A8 S100A9 SAMD4A SAMD7 SARM1 SATB2 SCAMP5 SCGN SCIN SCN1A SCN2A SCN9A SCYL1 SELE SELL SELPLG SEMA4A SEMA4F SEMA5B SEMA6C SERPINA1 SERPINA3 SERPINA4 SERPINA5 SERPINB11 SERPINB5 SESN1 SETBP1 SFMBT2 SFTPA2 SGTB SH2D1B SHC3 SHROOM3 SIGLEC11 SIGLEC5 SIN3B SIPA1L1 SIRAL1 SIRAL2 SLA SLAMF8 SLC10A4 SLC12A1 SLC17A6 SLC17A7 SLC17A8 SLC18A2 SLC22A12 SLC24A4 SLC25A22 SLC25A38 SLC25A43 SLC27A2 SLC29A1 SLC29A2 SLC29A4 SLC2A13 SLC30A4 SLC35D3 SLC38A10 SLC38A7 SLC39A12 SLC46A2 SLC4A11 SLC4A3 SLC52A3 SLC5A3 SLC67A2 SLC6A17 SLC6A2 SLC6A3 SLC7A11 SLC7A6 SLC7A8 SLC8A2 SLC9A7 SLCO4A1 SLIT2 SLIT3 SLITRK3 SLITRK5 SMC1A SMG5 SMIM43 SMPX SMTN SMYD1 SNAP91 SNRNP48 SNX31 SOD2 SOD3 SOFU1 SORBS2 SOSTDC1 SOWAHA SPAG11B SPAG5 SPATA2 SPATA33 SPATC1L SPHKAP SPIN1 SPIN2A SPINK5 SPINT2 SPIRE2 SPTBN2 SRC SRP19 SRRM4 SSBP3 SSMEM1 SST ST8SIA1 STAB1 STARD13 STMN2 STOML1 STOX2 STX3 SV2B SVOP SYBU SYN1 SYN2 SYNGR3 SYNPR SYP SYT13 SYT17 SYT3 SYT4 SYT6 TAC1 TAF1B TAF7L TAFA1 TAOK1 TAT TCAP TCERG1L TDRD9 TDRKH TEAD2 TEF TFAP2D TFDP3 TGFBRAP1 TGM7 TH THBS1 THOC6 THY1 TINCR TIPIN TLCD3B TLCD4 TLE5 TLL1 TLR2 TM4SF18 TMC1 TMCC2 TMCO4 TMEM121B TMEM130 TMEM132B TMEM132D TMEM217 TMEM220 TMEM74 TMSB4Y TNFRSF11B TOGARAM2 TOLLIP TOM1 TOP6BL TOX TP53I3 TPD52L1 TPM2 TPRKB TREH TREML4 TRH TRIM47 TRIM48 TRIM51 TRIO TRIP13 TRNP1 TRPC4 TRPM5 TRPV2 TSHZ2 TTBK1 TTC39A TTC9B TTYH3 TUBA8 TYRO3 TYW3 UBALD1 UBAP2L UBE2E2 UBE2O UBQLNL UGCG UHMK1 ULK3 UNC13C UNC5A UNC79 UNKL UPF1 UROS USP31 USP43 USP9Y UTRN UTY VASH2 VASN VAV3 VIP VIPR1 VN1R1 VNN1 VPS13D VRK3 VSIG10L VSIG4 VSTM2L WDR64 WDR97 WFDC1 WFDC5 WFIKKN1 WNT10B WNT2B WNT3 XAGE1B XK XKR4 XPNPEP3 XTBD1 YPEL1 YWHAH ZBTB1 ZBTB46 ZC2HC1A ZC3H11D ZC3H12B ZDHHC11 ZDHHC18 ZER1 ZFY ZFYVE28 ZNF117 ZNF148 ZNF257 ZNF280B ZNF324 ZNF346 ZNF382 ZNF385B ZNF385D ZNF398 ZNF430 ZNF454 ZNF518B ZNF519 ZNF579 ZNF605 ZNF609 ZNF641 ZNF69 ZNF710 ZNF804A ZNF827 ZNF880 ZP2 ZSCAN1 ZYG11B
